Gene lists read by software from the paper's tables and supplementary files (Rummagene). Names were converted to human gene symbols, whatever the organism studied; row order is not kept.

Genes (7): COX11, FBN1, LOXL3, PGM1, SVIL, TRAPPC8, VDAC2
Column: viruses-12-00152.nxml--Peptide_Candidate
Caption: identified as binding partners for hOAS1 p42 and p44, respectively, by the co-transformation assay (**Table 2**)  Confirmation of the peptide candidates as binding partners for the full-length human OAS1 p42 and p44 isoforms using a yeast co-transformation assayFBN1Empty vectorPGM1VDAC2KIAA1012LOXL3SVILG elongation factorCOX11T antigen

Paper: PMC7077331
